Paper: PMC8194821
Source: Rummagene, which extracts columns of genes from supplementary tables. Genes are given as human symbols even where the study used another organism, and not in the table's order.

Column: Data_Sheet_1.docx-2-Gene
Caption: and AI (n = 13), tissues. A detailed description of samples is presented in **Supplementary Table 1**  Click here for additional data file
Genes (8): MT-ND1, MT-CYB, TFAM, POLG2, UBB, YWHAZ, H3-3A, MT-ATP8
